Paper: PMC10683324
Source: Rummagene, which extracts columns of genes from supplementary tables. Genes are given as human symbols even where the study used another organism, and not in the table's order.

Column: 12711_2023_857_MOESM3_ESM.xlsx-Table_S15_CS_QTLR4-Unnamed_38
Caption: Application of the ST-GWAS for 11 distinct traits resulted in the identification of **3**  Additional file 3: Tables S11–S31. Correlations and Credible sets. Table S11. Correlations among association levels in the QTL regions. Table S12–S22. Credible sets obtained with single and multiple trait approaches for the 11 QTL regions. Table S23. Variants from credible sets detected as eQTL in the Cattle GTEx study. Table S24–S28. Credible sets obtained with single and multiple trait approaches for the conditional mapping. Table S29. Effects of candidate variants estimated jointly. Table S30. Percentage of genetic variance associated with identified candidate variants. Table S31. Frequency of alleles of the candidate variants in other breeds
Genes (9): MEPE, LCORL, PPM1K, FAM13A, ABCG2, HERC5, HERC3, FAM184B, PKD2

Column: 12711_2023_857_MOESM3_ESM.xlsx-Table_S18_QTLR7-Unnamed_32
Genes (11): DDX19A, VSTM2B, IL34, AARS1, FCSK, CLEC18C, DDX19B, ST3GAL2, VAC14, MTSS2, EXOSC6

Column: 12711_2023_857_MOESM3_ESM.xlsx-Table_S19_QTLR8-Unnamed_44
Genes (13): SMARCD2, KANSL1, TEX2, CDC27, KCNH6, SMURF2, MAPT, MILR1, BPTF, MRC2, QTGAL, ERN1, CEP95

Column: 12711_2023_857_MOESM3_ESM.xlsx-Table_S21_CS_QTLR10-Unnamed_26
Genes (14): MVP, TBC1D10B, ATXN2L, GDPD3, SEZ6L2, FIMP1, MYL11, ZNF48, DCTPP1, ZNF771, SPN, NUPR1, XPO6, ATP2A1

Column: 12711_2023_857_MOESM3_ESM.xlsx-Table_S25_CS_QTLR4_2-Unnamed_27
Genes (15): GPRIN3, FAM13A, HERC6, FAM184B, ABCG2, HERC3, MEPE, NCAPG, LCORL, CCSER1, PYURF, LAP3, DCAF16, IBSP, HERC5

Column: 12711_2023_857_MOESM3_ESM.xlsx-Table_S28_CS_QTLR10_2-Unnamed_24
Genes (21): INO80E, CDIPT, ATP2A1, SPNS1, EIF3CL, RNF40, FBXL19, ARMC5, SGF29, XPO6, NIPSNAP2, CCT6A, TPST1, ITGAM, SBDS, ZNF688, RABEP2, SETD1A, NFATC2IP, ITGAL, ITGAD

Column: 12711_2023_Article_857.nxml--Gene
Caption: QTLR were associated to recessive deleterious variants previously identified in BBB cattle (see Table **2**)  Annotation of candidate or lead variants for the 11 QTL regionsRNF11EZH2CCND2WWP1PAPPA2MRC2ARMC12ATP2A1ADAM12
Genes (9): PAPPA2, ADAM12, MRC2, ATP2A1, EZH2, CCND2, RNF11, WWP1, ARMC12
